Paper: PMC5005348 (part 1 of 2)
Source: Rummagene, which extracts columns of genes from supplementary tables. Genes are given as human symbols even where the study used another organism, and not in the table's order.

Column: Table_2.XLSX-significantly_down-transcript_ID
Caption: of all reads mapped to the reference human genome (hg 19; see Supplementary Table **S2**)  Click here for additional data file
Genes (1657): GLDC, H3-3B, PHF19, THBD, PHC1, SEPTIN3, CCDC152, ADORA2B, TNFRSF1B, UNC13A, PGM5, NCR3LG1, TFAP2C, SLC2A5, ROM1, PRKAG2, LAMA4, PAGR1, TRPM8, PGRMC1, COL11A1, MKI67, TRIM25, OCA2, FOXF2, HNRNPA3, SALL3, IGFBP4, GABRQ, HNRNPF, MNS1, SEL1L3, ANKRD34B, PRUNE2, PER3, ZDHHC23, HS6ST1, DOCK1, CASQ1, HMGB3, SLC29A2, TLR3, CNTRL, ZNF10, ZNF587B, SELENBP1, NPAS3, ZNF22, ADAMTS3, FANCE, SEMA6B, APC2, USP13, MRFAP1L1, DCLK1, PRKD1, FAM117B, HMGCS1, MAD2L1, SHC3, SFXN5, SRGN, NWD1, ZIC1, MPPED2, BBS2, B3GALT1, CHTF18, SAPCD2, SOX4, SOX11, KLHL14, MCM6, MCM2, COL17A1, ARPIN, CDK1, CDT1, HMSD, IL17RB, EVA1C, DOK5, SPIN4, RLBP1, NBEAL2, FAM135B, CTNND2, CCDC88C, TYMS, MDK, CLMN, TOP2B, ARHGAP36, SHPK, KCNJ2, KIF15, GBP4, UBXN2B, FGF9, SCG2, SFRP1, ZKSCAN8, TSHZ1, KLHL24, PROX1, LPAR4, GRPR, SDK2, RGL1, SFPQ, NLGN2, DRAXIN, ANGPTL1, RNFT2, PTCHD1, ZNF660, LRP6, MTMR4, RAB39B, SMC4, GSTM5, GNG4, CEP95, MYBL2, TCF3, DLG5, JAM2, NREP, ABI2, ADGRL3, PRKCH, ARHGEF6, HEXIM1, PALD1, NEURL1B, CA2, SHC4, JRK, PEAK1, MTMR7, PCSK9, CEBPD, ENKUR, GAS1, NPY2R, PELI1, SMO, ZNF423, RNF175, RABGAP1, POSTN, KANK1, CLNS1A, TWIST1, CDS2, SLC16A9, SPA17, COL2A1, KHDRBS1, MVD, CDC42BPG, PTPRZ1, CD320, MARCKSL1, ATAD5, SEMA6A, ST6GALNAC3, LRP2, MAB21L1, IGF2BP3, TOP2A, SEMA4G, ITGBL1, ADORA1, RPP25, DLG3, GAS2L3, DDIAS, TMEM164, FLOT1, MBTD1, ARL6IP1, GLI3, MGARP, RBM12B, STC1, KCNMB1, PHIP, RTN3, ARSL, TVP23A, TRIM67, UBXN10, CCDC3, LPIN1, ERI2, FGFR3, GRK5, ASTN2, CENPM, RANBP1, NIBAN1, CHD7, GINS2, TOPBP1, ZNF292, GRIN2B, CHAF1B, KCNE3, PKN3, CRACR2B, PARP14, ABCB1, YPEL1, SERPINA5, HEPACAM, COX15, LMNB2, MAP3K1, ST8SIA3, ATP1A1, KIF26A, FAT3, HKDC1, RAD21, HS6ST3, NELFCD, CNTNAP3, PRR15, GPRC5B, HLA-DRA, EPB41L4B, NAV1, LRAT, ESCO2, FAM53B, CALHM5, GTF3C4, FLOT2, ZBTB44, TRIP13, FBXO10, GNPDA1, SLC1A3, SPAG5, LAMC3, KIF1B, NUP210, NDP, IDH1, DUSP4, COLEC12, RPE65, PROS1, SPSB4, NPY, TKTL1, EGLN3, STMN4, DCC, MAB21L2, FANCA, OAS3, KIDINS220, SHCBP1, MEIS1, NYAP1, EMX2, FBL, CEP68, ACSS3, RAPGEF5, APCDD1, SYT17, ATP1B2, SLFN13, MCM7, CNPY3, EEPD1, FAXDC2, RBM20, AMIGO3, CTNNAL1, BCCIP, PPP1R14C, MTARC1, FAP, BORA, NKAIN3, EEIG2, SALL2, POLA1, ASF1B, SART3, USP1, DNA2, CNDP2, MEGF11, RRAGD, CDK4, CYP27C1, LMNB1, NOP53, TCEA3, ICE1, LCORL, TENT5B, PITPNM2, CYRIA, PRR11, FAM89A, HLA-DRB1, RIMS3, ZNF488, CLDN6, ZNF428, ZNF687, PLA2G5, CYP7B1, RNF43, ECT2, NYNRIN, IGSF9B, FAM43A, DACT2, CEP162, ANKRD63, PLEKHG1, SCHIP1, PTPRJ, ABHD17C, HMGB2, DDIT4, OSR1, ID4, PAX6, TRERF1, LRRTM2, SLC37A1, CA8, ARHGEF16, GAREM2, FSD1, CRY1, C2CD5, NEIL3, CABP7, BMPR1A, SPC24, RPS6KL1, ADNP2, CSDC2, SKIDA1, LYVE1, SOX2, SYNM, KAZN, ACSF2, SIPA1L2, FGF12, RBM15B, GLIS1, SCD, SYNPO2, HMGB1, FADS2, OPLAH, GNA14, CDCA5, TCF7L1, NUDT11, ZCCHC3, NCAN, PDE4B, CCNB1, ADA, CCNA2, ARL5B, USP37, KCNT2, FLRT1, DARS2, LGALSL, FMO4, ZNF501, APOBEC3B, CDH8, CDO1, ZNF106, TRIM47, CAPN5, CCNF, IQGAP2, ACP6, PDZD2, MAGEH1, TUFM, CRYAB, GAL3ST3, STOX2, CKAP2L, PTCD3, EBP, CENPU, MAGI2, DPY19L1, TICRR, MYRIP, ANP32A, MELK, SHISA2, TBX2, ZIC5, PDK4, ADAMTS15, CDC5L, HP1BP3, IGFBP6, LCTL, ZNF681, TSPAN7, CCDC89, RND2, TMT1A, PDZD4, KIF2C, PARP9, SNRNP200, HOOK1, PRSS12, HJURP, PANK3, HNRNPM, LRRC45, ALDH1L1, LRRCC1, WDR86, CEP55, PIH1D1, NEK2, FMNL2, KAT2B, TRDMT1, CCDC30, TMEM163, TP53INP2, TUBB2B, AZIN2, SYNDIG1, LSM14B, CA3, ATCAY, NCAPD3, RAVER2, CALB1, AXIN2, CPSF3, NGF, RAB20, KPNA2, NFIB, KMT2C, NPTX1, RHPN1, WNT2B, RCBTB2, IL1RAPL1, CCDC150, NCAPD2, EPHB6, PLEKHA7, SEMA5A, GGA2, GCHFR, PCDH17, SYT11, LRRC4, TAF9B, GNG3, EFNB1, MAOB, IL13RA2, ANGEL2, ENHO, EPS8, KDM3B, SGPL1, HSD11B2, ITPR2, RPL13A, RPS27, CDH11, DENND2A, EBF1, NUDT10, TMTC1, CLEC2B, STING1, PHF14, TRH, KRT81, FANCI, ZNF711, SEMA3A, NECTIN1, ENPEP, ACBD7, RPL7A, LIPG, NUP88, CNRIP1, KLHDC8A, ARHGAP42, ALPK3, CENPH, NUCLEOLIN, CCDC181, SNTB1, DOK6, COL4A6, RHPN2, ITGA7, IRS2, B3GALT2, LMO1, KCNMA1, BSCL2, FAM76B, ARHGAP12, SLC25A29, DAPK1, NCKAP5, MERTK, CDH6, CPNE4, CCDC160, PTGR3, SERAC1, CHST6, GLRX5, ARX, DOCK10, H2AX, ABCA8, ZNF629, ENO2, GPSM2, ANLN, KSR1, ASTN1, SP4, ACAD8, DHCR24, MLLT6, ZNF713, TMEM170B, HPDL, NHSL1, MSH6, MAF, PNMA3, DAB2IP, CLCN6, DHRS13, CIC, CGN, CEP70, SLF2, NRSN1, AQP5, ESPL1, INSM1, DTX3L, TGS1, ISCA2, RRM1, CDC25C, LRRC4B, LIN7A, FZD7, GABRA3, PDPR, LRP5, ANP32B, KLHDC8B, RNF157, OAF, BAMBI, CELSR2, CCNB2, COLGALT2, IL17RD, FNBP1, MTSS2, WNK2, GARRE1, NUDT21, NAALAD2, SPTLC3, STMN3, NHERF1, COL26A1, ZIC3, CIP2A, NAP1L1, SNX22, TACC3, GFAP, TPH1, USP51, HAPLN4, JAKMIP2, SLC10A4, MDFI, MSL2, GPRIN3, GPCPD1, TFPI, SHISAL1, SRD5A1, APPL1, KCNF1, CXCL6, RGS3, IFI16, NKD1, AKAP5, MCCC1, PLAC9, ARGLU1, THEM6, PTPRG, DDX39A, FGD5, KIF14, ADCY8, THRAP3, CENATAC, PROB1, PIPOX, ID2, EPHB1, DBF4, FEZF2, PTGIS, ADAMTS4, ZNF436, ZBTB12, CENPF, CPNE8, PM20D2, SPON1, STOM, SLC16A7, EXOSC8, AEBP1, WASF3, MOXD1, USP6NL, NAPRT, BEX1, ADM, PHKG1, DCSTAMP, CBLN4, MVB12B, XPR1, MACROH2A2, ATP13A4, KLHL29, MAN1C1, MTMR10, DLD, HMCN1, PODXL2, FAM20C, STK33, MAP3K14, CXCL14, ITPKB, SIX2, MSH2, BRF1, CHAF1A, DCLRE1A, ZNF296, IGDCC3, PLCG2, WWOX, CTCF, SULT1E1, RFC2, SLC25A18, DDAH2, SNN, DTX1, KIF5C, SAMD5, ALK, SSRP1, PELI2, CCAR1, COQ2, EPHB3, SMARCE1, ZFP36L2, KBTBD6, KCNE4, ATOH8, ZSCAN16, CCDC125, CDKN2C, GINS1, XRCC2, COMMD4, PDGFRA, SELE, MICB, SLC5A3, HMGN2, PKDCC, ACAN, PI15, OTX1, PTTG1, PIF1, PGD, DUSP16, EFNB2, IPO9, BMP7, CA11, LAPTM4B, SMC1A, ANKRD35, PPP1R14A, RSPO2, B3GLCT, SOX12, MYO5B, PHF3, PREX2, LRATD1, CABLES1, CACNG7, DTL, C1QL1, FAM184B, NTRK2, SV2A, FGD4, SAMD11, KHSRP, EMP2, ZNF644, LSAMP, RHOB, LDLRAD3, PARD6B, PRKAA2, CDKN1B, CD70, HLA-DQA1, NNAT, MALT1, LAMA5, GRIK3, CEP89, PPM1H, AKR1B1, BRD3, GEM, SERTM1, FDFT1, ALDH6A1, SHF, MYO1D, ARG2, RFC4, CPAMD8, ITGA9, MAPK4, MASP1, PCM1, GIPC3, CHI3L1, ARHGDIB, BMP2, NIPSNAP2, MT1E, FRYL, ARFGEF1, GRIA1, MIMS2, ABTB2, HDGF, RIPOR3, LPAR2, SPATA6, GNAO1, PRPF38A, DNAJC18, FZD4, SLC22A23, GCNT2, PRTG, DKK1, IRF2BPL, SORBS3, NUP133, CDC20, CYB5R2, CKB, ZNF362, TMEM229B, PLPP3, LRRC32, POLA2, CD24, EEF1A1, MT3, EXOSC2, BOC, LZTS1, BMP6, DSCC1, NACC2, B4GALNT4, GLYR1, SEPTIN9, BLM, CLDN23, HHIP, ARHGAP11A, EPHA7, INSIG1, AMOT, ZNF24, ATP10B, KIFC1, LMTK3, FADS1, EN2, CGAS, PRKCA, KIAA1671, ZMIZ1, RASSF10, CFB, RFX7, CRIP1, SOX21, TBX15, EMID1, FBXO5, C1R, SLAIN1, KIAA1958, SUV39H1, GPR161, ARID5B, PDK3, DOCK3, MTHFD1, ADGRB3, ZNF486, FAM169A, AGO1, LIX1, NRP2, PPP1R1C, MTSS1, CLU, DAAM1, ADAMTS16, PLK1, PAXIP1, PAIP2B, PNMA2, RNF168, XKR4, EML6, ZNF853, MAP6, TCP11L2, DNAAF5, GPM6A, BDH2, ASPNAT, SPRY1, ADAMTSL3, CENPC, CCDC170, CDCA8, SOCS6, PRPH, RFX3, EMILIN3, CENPN, OIP5, HLA-DMA, MAPK8IP1, RGS7BP, INSYN2A, CHRNA5, RCOR2, SPTSSA, GPX3, ZNF536, NDRG4, APOL6, TRIB2, DCAF16, CHDH, TCEAL2, FEZ1, LINGO1, CDCA3, NRXN3, JPH2, UNK, PYGB, FREM2, HLA-DPB1, ARHGAP28, EPB41L2, STAC2, FOS, FZD2, DVL2, GRM3, DCHS1, RCAN2, KCTD20, WFDC2, TMEM97, ATAD2, MEX3A, PHGDH, CTDSPL2, SCUBE1, HUNK, ZFHX4, TENM4, CCNG1, TEAD2, MMD, RECQL4, LRRK1, DBP, TTBK1, PAX7, PLCD3, MCCC2, ZNF93, RNF112, IRX1, SOX3, ATP1A2, CENPE, MBOAT1, OLFML3, ARNT2, MAP2K6, HDAC1, SQLE, SMAD3, TONSL, NCAPG2, NUDCD2, BUB1, SLC4A8, ATP5F1C, KIAA1755, FBXL14, IDI1, HTRA1, AGT, TBL1XR1, SIGLEC15, LRRC10B, ETAA1, INPP5J, TOM1L1, SORBS2, COL3A1, WFIKKN1, ZIK1, HLA-DMB, LONRF2, CERS1, BBOX1, DNER, ADGRA1, MEGF6, RNF150, PCNT, VWF, TRPC6, TCEAL5, A2M, B4GAT1, NBEA, WDR82, POLR2A, TMEM221, TMEM74, NAMPT, PRRT1, CFI, MYO3A, EIF4B, CBL, LTBP1, SNCAIP, COQ8A, ZNF43, MTTP, PTBP2, DRD1, DENND5B, PDS5B, MMP16, RBSN, KCTD12, SOX13, KLHDC7A, ZNF395, PLXNA4, CCDC97, SERPINB9, RARA, CIITA, KDR, NUP107, PARP1, ACAT2, TMPO, ITK, BRIP1, DAB1, DOCK4, H1-0, ROBO4, COL27A1, LRRTM3, ADORA2A, KCNA1, DHFR, CPNE2, EGFR, AFG3L2, AASS, PBK, COL9A2, ITGB8, PPARGC1A, DYNC2I2, ECSCR, VAT1L, IFITM2, BCL2, OLFM1, SULT1B1, PSIP1, FAM181B, CERS4, CNTNAP1, MAP3K9, TRIM66, ZNF704, SETD1A, NMU, NKX6-1, FOXG1, VSNL1, LRP3, NFIX, SUSD2, HSD17B14, GDF10, FOXO1, TLE1, RBM4B, PDGFRL, GPR162, HASPIN, TRAP1, WDR54, RAB3D, ZNF480, TMEM94, PADI2, IBA57, HLA-DRB5, KLF3, TIMELESS, LRRC58, DNALI1, HELLS, FBXL19, DACH1, ZBED3, OTUD3, OLFML2B, PPP1CC, ADAMTS2, MIS18BP1, HEY2, ANO1, ZNF100, BEND5, IGFLR1, AURKB, GSX2, PPIH, TEK, CTXN1, GPR137C, RTTN, PSPH, POLE, VRK1, CRISPLD2, CDH5, TMCO4, NTN4, IFI30, CHN1, LYPD1, CNTNAP2, TSPAN11, ST8SIA5, MAP2, ANPEP, DIPK1C, THSD7A, S100B, ELOVL2, RFWD3, PFKFB3, ID3, PSMB9, BRINP1, B4GALNT3, DKK2, TRAIP, PDE7B, ENTREP2, ASXL3, SLC39A1, CNTNAP3B, EFR3B, CENPI, MIS18A, COL5A3, ZBTB7C, QPRT, RNASEH2A, PAQR8, RHOBTB3, ADAMTS10, CXCR4, HS3ST4, UHRF1, FLT1, TTF2, CELF2, SHISA9, ANKRD10, CD38, TET1, NR2F2, BCL9, PLAAT4, FAT4, NAP1L2, PRKAR2B, PLCE1, NOTCH1, FAM167A, PCIF1, MT1F, LRRN1, MPDZ, LTBR, PDXP, CHST10, AGTPBP1, FEN1, FAM110B, CDCA2, PPL, CNPY1, BLTP1, ATP9A, CENPV, MCUB, RMI2, TRIM59, SLC18B1, ADRA1B, NGFR, TMTC2, ABLIM1, ZNF33B, RNF180, ITGA8, BAALC, SOX8, RASSF2, ZNF776, SULT1C4, BAP1, BCHE, GLB1L2, DNAJC9, FABP7, RALGAPA2, HAUS6, MGMT, KCNJ10, PLA2G3, HNRNPK, SMCHD1, PRPF19, GALNT8, ACOX2, UBA7, SNTG1, MARCKS, NID2, BAZ1B, BDKRB2, ASCL1, FLVCR1, GINS4, CTSC, NALF2, FIBIN, MFHAS1, RPRM, ZNF391, GIGYF1, DEPDC1, SHISA3, MAST1, KIF11, PREX1, POLD1, RAB13, GPR158, CERK, LPL, ZFP30, E2F1, UBE2T, MYO5C, DHRS3, MAGEF1, LHCGR, SPATA13, MGAM, ADAM17, SALL4, ALDH1A3, SERPINA3, DOCK11, PLXDC1, TNS3, SLC38A3, SFRP2, SUPT16H, GPM6B, FAR2, KCNJ8, SBK1, HINT2, VSIG10, CCDC18, MMP9, DZIP3, MYO10, CDC6, SOCS3, LRP4, OBSL1, XRCC5, TMSB15A, RTL3, CD74, CPXM1, LIG1, GABRE, DCAF12L1, SIAH3, PGPEP1, KCNN1, CNIH2, SLC16A12, EFNB3, TSPAN15, RASIP1, PLEKHA6, PEAR1, AUNIP, GBX2, SESN3, CLEC11A, OLFM2, TSPAN33, ZRANB3, CEP295, COL21A1, PEX1, TBC1D8, DMRTA2, MXD3, DHTKD1, SCLT1, ATP5IF1, NRARP, SIX1, DLK1, CP, PPIF, DNAJC6, AGPAT5, H1-10, NUCKS1, RIPK4, POU3F3, GPC4, TIAM1, GATM, DPYSL5, DIPK1B, LRIG1, PLEKHH3, MMP15, DPF3, ITGA1, SLCO2A1, IFIT2, MYEF2, ARHGAP35, IRX2, ARID2, TUNAR, SAV1, TMEM132B, MYCN, SMDT1, HAAO, GPRC5A, ROBO3, BARD1, SKA3, APOE, ABCD3, CEP135, NDC80, MTM1, NUP93, PIRT, CD93, RND1, CACNG4, RTL5, MPHOSPH9, BATF3, DDX46, SORL1, TM7SF2, FASN, ZHX2, CPT1A, FZD5, SLC35E2B, ZNF311, SLC16A14, SLC25A5, PRKCE, NSD2, NSUN7, RASGEF1A, BRCA2, CDC42EP4, E2F2, FILIP1, TMEM200C, GUSB, NCAPH, ST13, DHX40, ABCA1, CAVIN3, SREBF2, COL16A1, STK32A, CADM4, SET, CCDC138, PPP1R1A, KIF4A, PCDH18, TRIM62, LRP1B, MSI1, RAB33A, H2AZ1, ERC2, HIRIP3, FAIM2, FLRT2, TLE4, MCM3, SCAF8, CTTNBP2, CRACR2A, LMO2, ETV5, PLEKHG5, SASH1, HSD17B7, RIN3, PLSCR1, SMC3, SCUBE3, GTSE1, DLAT, HNRNPA0, GMFG, LONRF1, CDH20, PALM3, ARL4C, GRID1, DNAAF11, ACTR3B, ASPM, NCAPG, ARRDC3, SLC24A3, FUT9, ZBTB8B, IQGAP3, CNTLN, ABCC4, PRTFDC1, SACK1D, MREG, CEMIP, FBN2, TRABD2B, ALDH1A1, PFAS, SERINC5, NINL, ACVR2B, LRRC3B, GLUD2, ANO8, HLA-DOA, TTYH2, LANCL2, PMP2, MYO6, ZNF253, RORB, LPCAT1, CRISPLD1, ACACB, IDH2, ABCD2, PPM1L, PDE3B, COL23A1, FAM131B, PGAP1, ASXL1, CCDC184, ANKRD45, KIF20B, PCLAF, BST1, HLF, PHLPP1, CDK19, ZNF3, ACOT2, CEP250, STAG1, CEP192, RAB31, RNF141, ZNF367, TENT5C, VGLL3, DNAH9, EMP1, CASKIN1, CRB2, CIPC, LIPE, EMILIN2, CEND1, HEYL, NKX6-2, KCTD3, ABCA13, CORIN, DPYSL2, ZNF551, CKS2, ABCA3, SLIT1, ARVCF, FGFBP3, ERI1, IL1R1, THOC1, FAM91A1, TTLL6, CYB5R5, ANKFN1, MTHFR, EEF2K, MCM5, RMI1, NPC2, NR2E1, H2AZ2, NPTX2, MAT2A, FRMD4B, CNTN2, KLF15, CBX2, STON2, AP1S3, MEDAG, ADCY1, XKR5, BUB1B, A4GALT, MAP3K21, IER5L, SYT10, ATP6V0E2, TBCD, FMN2, FANCD2, PSD, PTN, POU3F4, SEMA4D, MED12L, PIEZO2, KIF24, FJX1, CNOT6L, CD248, MAML3, MOB3B, LAPTM5, NLGN1, USP24, DUSP2, GPC2, FAM162B, RENBP, CNP, PLAAT3, NEXMIF, KIF18A, ATP8B1, TPR, CPXM2, SEPTIN5, ARHGAP20, GNG7, PIK3C2B, RTN1, PSMB8, PXMP2, NR2F1, TK1, EMC10, SLC35F1, SMARCC1, CA14, B4GALT5, PRIM1, SETBP1, BCO1, AKAP6, ADRA1D, MDGA1, RPA1, KIF20A, CRABP1, COL9A3, HCN1, SPC25, MAFB, TPX2, LAMA1, CRACD, SLIT2, TROAP, TTC28, ZIC2, BTBD2, CLDN11, BGN, HNRNPH1, ZKSCAN2, GXYLT2, LGI2, HNMT, GALNT17, FANCG, PDZRN3, CLCN4, TUBB4A, EPC2, PHYHIPL, FAT2, ATP1B1, TFCP2L1, KIF23, PCDHGC3, SOX1, ARHGEF39, CHML, CXXC4, ERCC6L, CHST2, CEP128, ARHGAP29, GRAMD4, TFPI2, KNTC1, METRN, EMC9, ZFP3, CCL2, SPEN, ARRB2, EPB41L4A, PIK3R1, POLQ, SAFB2, MLC1, RNF208, WSCD1

Column: Table_2.XLSX-significantly_up-transcript_ID
Caption: of all reads mapped to the reference human genome (hg 19; see Supplementary Table **S2**)  Click here for additional data file
Genes (1670): KIRREL1, ZBTB7A, SEC16B, CDH10, SEMA4F, AQP1, CPQ, TMEM141, NIPSNAP3A, COXFA4L2, MMP28, DCBLD1, PGAP6, DRD4, TSPAN5, ANKRD52, TMEM106A, TANGO2, MCAM, SEC24D, TRIM58, SNED1, PMAIP1, R3HDM4, CAVIN4, NALCN, S100A6, EXOSC4, TYK2, HMGA2, DEGS1, THAP6, RGS2, GADD45A, SLC25A32, MXRA5, COPG1, IFFO2, GPAA1, CLIC3, RUSC2, ATP11B, MFGE8, GBE1, KCTD10, CNN1, ATP6V0E1, SH3BP5L, CDK6, ZDHHC18, RNF111, SPANXC, ARHGAP1, CDK7, NAT9, PSMA6, RER1, GPATCH2, VPS36, IL27RA, TMEM59, CHPF, RECK, HSPA8, CD276, BAG2, RPN1, EVA1B, MAP7D1, TMEM215, FAM229B, ALPK2, FLG, SPRED2, OSTF1, PHLDB3, STAC, FUCA1, HCFC2, TNFSF4, ADAMTS1, SLC9D1, TUFT1, B4GALT1, MMADHC, PLXND1, UGP2, PPRC1, ALDH2, SLC19A2, KRT19, SHOC2, COL4A4, CHIC2, MACROH2A1, REEP5, NT5E, OST4, POMGNT1, VEGFC, WWC2, FGF5, KLF2, CREG1, DYNC1LI2, APCDD1L, DIMT1, ACAD11, RGS1, HABP4, STX12, AAR2, FBXL4, VPS53, LDLRAP1, STUB1, MMP7, KIF13B, RRAS, SRPX2, CFAP45, PIEZO1, HOXB4, NES, PTRH2, BECN1, ITPKC, PPP1R3C, ITPR3, C2CD2L, EIF4A2, FAM50A, CDC42BPB, KCTD5, VSTM2L, TANGO6, CITED2, TBC1D25, NDUFV3, HEMK1, ANGPTL2, NDST1, GLTP, RAB23, TOR4A, SLC38A5, SENP5, CRACDL, COX6C, OXSR1, LURAP1L, MIER2, PIBF1, ATP13A3, EGR1, COL8A1, TOLLIP, SACK1G, TRAK2, IPO13, XDH, SLC9A7, AMZ1, MED19, SYNC, MAP3K5, CXCL12, CD274, UBE2F, MMP24, KIAA1217, SIX3, MEAK7, BCL10, CYS1, GPR108, DIP2C, DDX24, DPYSL3, SURF4, TRIO, ZNHIT1, SEC62, CELSR1, TRAPPC4, CCNL2, COMP, MYH9, PTPN23, DDA1, GAS6, F2R, PLOD2, MTDH, CNST, ZP4, SMAP2, TUBGCP6, LRP11, FOXD1, TBC1D10B, BAIAP2, NEK7, MICAL2, BNC1, PNP, STOML1, TMEM109, CD82, SYNGR2, RRN3, NAGK, TXNDC11, NEDD8, PXDN, MARVELD1, NOP10, PPP6R1, PTGDS, S100A10, CCND1, ITGB6, HSPB1, CTHRC1, LAMC1, PGK1, SLC45A1, MLPH, PTDSS1, GPR180, LRRN4CL, FAM114A1, PLA2G15, TWSG1, PPME1, POLH, MMP10, CFH, HOXB6, PTPN21, HK2, USP25, DAD1, COL5A2, CDR2L, HECTD2, ULBP2, LOXL3, COX7A2L, CHCHD10, KRT17, LOXL2, TXN, MAK16, ABITRAM, PTCHD4, SWI5, SGSH, GADD45G, PPIC, SPR, SPRYD3, DAPK3, TSSC4, RAB11FIP5, PYROXD1, B4GALT6, PAQR7, PRAF2, SF3B5, RASA2, H2AC6, ACTC1, NCKAP5L, RINT1, SEC61G, PHLDA3, HPCAL1, ADAMTS6, ANXA1, CDH2, IGF1R, METRNL, PCNX1, NUP42, ADGRF1, CSNK1G1, RNASEH2C, STX4, HAPLN3, ATP8B2, NOTCH2, ENPP1, FAH, PLXDC2, BHLHE40, UBE2Z, ADCY9, AP5Z1, CTSO, TMEM87B, COL12A1, NR1H2, MBP, GPR68, ADAMTS14, LAMC2, RAB32, METTL22, HLA-G, CCIN, TENM3, WSB1, OMD, TRAK1, ENTPD4, DGKI, UHRF2, MTMR6, LRP1, SERTAD2, CPED1, ADAMTS5, CDK2AP2, TMEM45A, ZNFX1, ZPR1, PALLD, PDCD1LG2, REXO2, TENM2, DIRAS3, NCDN, CCN2, KCNG1, DUSP6, SHROOM2, FKBP10, COBLL1, CTSZ, CEBPB, H2BC12, USP10, PCYT1A, SLC71A2, ITFG1, TLL2, LRCH1, KCNMB4, COMMD8, NFE2L1, TMED3, SH3BGRL2, IFT20, HIVEP2, SIPA1L1, RIGI, TTLL11, TMEM175, COL6A1, ANKRD44, MAF1, STK17B, ALPL, ARID3A, SH3RF3, COQ10B, RAPGEF2, GOLGA3, GCLM, SELENOT, ZNF622, TBC1D4, ISG15, HSPA1A, SLC36A1, ABL1, SIRT7, LOXL1, COXFA4, NPPB, KIAA1191, ATAD1, TMEM43, CYBA, HLA-E, SELENOM, DENND1B, FAM8A1, CHM, TRAPPC10, GRN, ITGB1, ASPHD1, ANXA5, NRBP2, STK32B, HS3ST3B1, LMCD1, SSU72, VMP1, IRX3, SGTB, GJB2, COG3, THY1, ROR1, TRPV2, ARHGAP23, DPH3, TSHZ3, INPPL1, TUBA1A, PLEK2, SSH1, ANO4, GTF2H4, HSPA13, TACSTD2, LIMS1, IL6, ZCCHC17, CCND3, PMM2, ACTR3, PSMD8, PLEKHA3, ARL2BP, IRAK2, RALB, ADAMTSL1, DUSP14, TUBB6, TNFRSF21, SEC23A, PGAM1, F3, ZNF469, LHFPL6, PPP2R3A, PPIB, BCL9L, PTGER2, ASB2, GOLPH3, SSC5D, YWHAZ, UBA6, PIGS, ULBP1, POTEM, WSB2, CERS5, RHBDF1, FLNC, SERINC3, P3H3, ZDHHC1, SERINC1, USP36, CFLAR, LZTR1, PAQR3, HECW1, CRTAP, INF2, NETO1, EPHX1, PLXNA1, METTL3, PDXK, HYCC1, IL12A, PCSK5, SLC25A28, EOGT, PNO1, TBX18, SEMA3F, SAMD9L, NAPG, TNFRSF1A, CALCRL, MYOM3, TTLL7, POLR2L, PRDX4, TRIB3, SLC20A2, PEX6, MGAT2, CCND2, CCDC6, MRC2, TNNC1, TARS1, UGCG, EXTL1, MMGT1, TBC1D8B, PTPN14, ZDHHC8, GPS1, SEC61A1, RFLNB, PTPRE, HSPA5, TMED7, POLD4, NUDCD3, SLC17A9, UQCC5, FBXL16, SEPTIN11, MICAL3, MINDY3, CCDC92, TM2D1, ITGB1BP1, HOXB7, KRT15, WDR55, ARHGEF40, LMF2, KRT79, SSR3, AP1S1, TNFRSF10C, DUS1L, SKIC2, DSG2, TOR1A, SLC45A4, ST3GAL2, CDK17, PRDX5, SH3PXD2B, KLHL20, BLZF1, DYM, PRKCI, ATP10D, CD151, PLOD1, ADAMTSL4, MAN2B2, CEP104, CFL1, ADSS2, PDXDC1, ELOVL1, RABAC1, DOP1B, HHIPL1, TMEM263, CMTM6, SPCS3, SETD3, HID1, PCYOX1, LGALS1, RAD23A, EPS15L1, MRPL18, CPPED1, PDLIM1, WNK4, TPM4, STYXL1, ZNRD2, SLC35A3, UFM1, HSPG2, SERP1, RIPK2, MICALL2, EVA1A, ATF1, DNAJC10, ITPKA, LIF, TPM2, SCYL2, PELO, OGFOD2, RHOA, ST8SIA2, OGFRL1, ACOT7, NPHP3, MICALL1, UBE2M, SAMD3, KDELR1, B4GALT7, ACTA2, BCL2L1, LATS2, ROCK1, MRPL36, CYB5R1, PIP4P2, MAST2, TSPAN13, RTL8C, IGDCC4, KIAA0513, ENTPD7, MLXIP, PTTG1IP, UBE2B, AREG, GGCX, COG1, LRRC41, KDELR3, STIMATE, CALY, PSME4, HMGXB3, B2M, SLC35E1, AGRN, YTHDF1, APBA1, UBTD1, LAMP1, WNT9A, TERF2IP, S100A16, KLHL18, BET1, CYTL1, YWHAG, RNF181, SUSD1, RPS27A, MXRA7, PRICKLE2, KIF26B, PARVA, P4HB, THEMIS2, STAM2, TTC7B, RHOJ, EVC, HAS1, LCP1, MFSD6, FAM120A, MCOLN1, KLHL28, ARF4, TIMP3, OVCH2, TDG, SAT1, NAB1, ANKRD27, UBQLN2, CILP2, SMURF2, CPTP, GJA1, ANO7, SRP68, CDCP1, GALNT5, CREB3L1, APBA3, ADGRL4, MRPL32, APBB1IP, RFTN1, COL1A2, ROS1, FILIP1L, MIF, STK38, TNFRSF11B, STK10, ATOX1, CTBS, LGALS3BP, CMTM7, MAFK, LIMA1, TPM1, F2RL1, PCMTD1, SEC11C, TMEM63A, PLGRKT, GDF6, NIPAL3, LSM10, EMP3, TBC1D9, SYDE2, LGR4, POLK, FURIN, PRRC1, HEXA, MAP3K7CL, CAVIN2, IGFBP5, HEG1, COLGALT1, PFDN2, WFDC3, PCED1A, USO1, FHDC1, FCHSD1, PRSS23, MSRB1, DOCK6, TRHDE, HTR2A, SPOCD1, FBXO2, SETD7, UBL4A, H1-2, VAMP2, MYDGF, AP4M1, COL7A1, ADGRA2, MTCH1, MMP11, TIPRL, TMEFF2, MT2A, PTS, HGS, STX1B, NMD3, ZNF862, BRF2, PYGL, IRS1, ADRA2A, GPC1, ZMYM6, KLHL17, ACADVL, TUSC3, FAM234A, COL15A1, EIF5A2, MEF2D, AIG1, IFNGR2, ZNF365, TMEM138, SLC2A3, GABBR2, ADCY7, SLC7A5, RXYLT1, TCFL5, GNAI2, POPDC3, ELOB, HS3ST3A1, TMEM181, ARCN1, IGIP, PROCR, CARD11, COL6A2, ANTXR1, SLC3A2, FTL, RNASET2, KCNN4, BRK1, SCD5, JOSD2, RNF122, TGFBI, KBTBD11, EVI5, IDUA, SIAH2, COPZ2, TMBIM1, DRAP1, SACK1H, ACBD3, FBLIM1, MICU3, PSMD2, COX20, SERPINE1, TFAP2A, CLN5, NCSTN, PLP2, CTTN, ZFPL1, RCN3, TES, ASPHD2, SPTBN1, GSKIP, F13A1, CD2AP, SGPP1, TSPYL1, ZDHHC7, EHD2, COL1A1, CNEP1R1, ARL1, RIOK3, FKBP14, FYN, PDCD6, GOSR2, MAPK12, HOXB2, TNS1, NRBF2, GALNT2, MMP2, VKORC1L1, FAM174A, TSPAN31, ACTG2, EPDR1, INHBB, NNMT, SGCB, SHARPIN, ALKBH5, LDOC1, TSPAN2, MRPL54, GTPBP4, BOK, CARM1, PMEPA1, DNAJB6, ZBTB38, DUSP1, NRIP3, VAMP3, ATP10A, RBP1, ZNF23, EMC1, XYLT2, RASSF3, OLFML2A, DESI1, IFITM10, AHSA1, RIT1, SLC35F5, IGFL3, P4HA3, SYNPO, FBXL18, TRIM16, SCRG1, PLXNB2, PERP, TXNIP, GTPBP2, CCN1, AQP3, NAP1L5, VAMP5, RASA1, KCNS1, HPS6, TPST2, TMEM165, ERN1, PLPP5, SLC16A2, KLHL21, CAPZA1, LAYN, WDR41, RABGAP1L, MYC, TNFRSF10D, KIF1C, VKORC1, MAP3K6, TOM1L2, MMP14, NDNF, SAMD4A, DNAJC5, CNIH3, CREB3L2, HEATR5A, VAMP1, TIMP2, NINJ2, NPM3, NAA25, MFSD1, ADAM19, IKBIP, AAK1, SLC7A1, CAMK2N2, GLS, PREB, ACTR1A, ZNF485, GBP3, LRP10, BICDL1, KLF5, NOMO1, DAP, TM9SF4, STK39, SLC30A4, DNAJB4, SERTAD1, ASPN, JCAD, COL5A1, TAP1, FARP1, SMG5, B3GNT2, S1PR3, TSLIG3A, RNF217, CAP1, AIDA, KRT34, IL10RB, MGAT5, LAMP2, UCK2, DNAJC3, TRIM35, CLIC1, NUCB1, NLK, TSPAN9, LBH, MAP2K7, TIMM17A, KDELR2, DCAF5, RFNG, RPS19BP1, TMOD3, SEL1L, SNTB2, MFAP3L, ADAMTS9, FBXW2, AVEN, SARAF, FBXL8, NLRC5, ECE1, ATOSB, NUMBL, MOCOS, GLIPR1, BMPR2, PFKFB4, CUBN, RANBP17, SLC35D2, INTS13, SDHB, TMEM167B, SPTLC2, PRKAB2, DGUOK, UCN2, STYK1, RABGEF1, TVP23B, RAB40B, IFRD2, ARHGEF10, PRXL2C, SEMA3C, ITGB5, ASB1, LYPD6B, NUAK1, THBS1, ELOA, DUSP10, PHETA2, BOLA3, NEDD4L, RHOD, FRAS1, DOK4, SH3BGRL, ITGB3, EDF1, NBAS, CDSN, SRPRB, ACP2, NOTCH3, KRCC1, CORO1C, VASP, DUSP5, ANKMY2, LNPK, UAP1L1, SNX24, CAMK2N1, YJU2B, MB21D2, SHB, NAGLU, GALNT15, SH2B3, MELTF, TNFAIP2, MARCHF3, HGSNAT, OTULINL, TNFRSF12A, AHDC1, ERRFI1, THSD4, CAPZA2, ARPC5L, CD63, RRP12, EXT1, ELFN1, UCHL3, ADGRL2, CEMIP2, EDEM3, CSRP2, POMP, ATP6AP2, SPRYD7, NFASC, AHNAK, KLF7, SSR1, GABARAPL2, CCDC158, DCBLD2, SUSD6, PSMD5, GRB14, LUM, SBF1, SLC44A1, CCS, SPATS2, EIF4E2, NR2F6, SULT4A1, ZHX3, TFE3, ABHD15, DUSP8, NLRP10, NBN, TEAD3, KISS1, PFDN1, KREMEN1, TPT1, EN1, TMSB10, IL11, FADS3, ZFAND2A, CRYL1, HLA-B, SLC17A5, F8A1, ORMDL2, ACTN4, JAZF1, FNIP2, SPATA18, GALNT10, DUSP11, ZBTB4, PLPP4, ANKRD1, SLC25A20, CCNY, STARD13, RNFT1, TM7SF3, STIM1, CRLF1, ERGIC1, CHIC1, STK38L, FKBP8, MAP4, ARSB, ARL8B, NECTIN4, DYNLT3, GALNT3, CTSD, SLAMF8, PACS1, FAHD2A, ATP13A2, IER3, IL7R, TPBG, SRXN1, HOXB8, DSTN, FNDC1, PLXNA3, SLC20A1, SLIT3, CYB5R3, TPPP, P3H4, ARSJ, SH3RF2, RILPL1, USP12, ALKBH6, TOR1AIP1, PANX1, DNAH5, FRMD6, PINK1, TRIP12, MAP2K1, IER2, GDF15, PAPPA, ADCK2, SEC24A, CORO2B, SPARC, HOXB3, MRPL14, FSCN1, ACAP3, VOPP1, SPCS1, TNFAIP3, KCTD11, MAP1A, CLIP4, PANK4, KRTAP2-3, FAM219B, RWDD4, FICD, KLHL36, RGMB, CIB1, LRRC17, S100A11, ANXA4, TMEM120A, TMEM9B, SORCS3, FRMD4A, GINM1, LIN37, SFRP4, TMED9, PTPN1, TWIST2, RARRES2, ANKRD13A, OGFOD1, CREB3, EPPK1, YIPF3, NUS1, TBX1, ELL2, LPCAT4, HAPLN1, INTU, TMEM167A, BIRC2, ADAMTS12, LAPTM4A, EHD4, TRAM1, UBE2Q2, SIK1, MRTFA, ANKLE2, CRIM1, BFAR, KIAA0319L, FMN1, ETHE1, MSC, ANKRD42, OSTC, PKP3, THBS2, CKAP4, MRPL17, INA, TNFRSF10A, RNASEL, GATA3, KCTD4, PPM1F, SMIM3, CMPK1, IPPK, ITM2B, FAM120B, TBC1D2, COL6A3, SLITRK6, OXTR, ICAM3, EREG, FSTL1, H6PD, TRIB1, MOK, SLC2A10, PIK3CD, YKT6, LARP6, ADAMTSL5, PYCR1, CSPG4, RRAGA, CBX4, B4GALNT1, ARPC5, GOLGA2, GALNT6, SOWAHC, MYL12B, TOR1B, ACSL1, RAD23B, DUSP3, TESK1, KPNA6, DSP, RAB15, A1BG, TMEM63B, TNFSF10, CNPY4, LRATD2, SLC35D1, PIAS3, DISP1, VTI1B, EDEM1, GCN1, FN1, ZDHHC2, TSC22D2, SH3BGRL3, TMF1, MED31, FHL2, GPX8, ZNF710, OAZ1, BAK1, RPS6KA2, POLR3E, LRRC59, TSKU, FOXF1, PNPLA3, MLLT11, DR1, BRI3, ZFP64, MAP1LC3B, LGI3, LAMB1, RAB1A, GSAP, TXNDC5, WNT5A, GOLT1B, RPF2, SLC15A4, PPM1K, AMOTL2, ATP6V1G1, CORO6, RBMS2, SEC16A, RELB, VCL, TMED2, POU3F2, ZBTB47, BIRC3, SLITRK1, TAF13, NRG1, RASGRF2, RIC8A, MYORG, UCHL1, FSTL3, IFI27L2, ME1, EPS8L2, HSD17B6, KLC1, TUBA4A, STK25, JAGN1, PAFAH2, DDAH1, ZDHHC5, PPP1R13B, SLC2A1, KDM4B, DCAF10, ADAM10, SLC31A2, ACTA1, CLSTN2, HOMER1, TLN1, SERPINF1, CHSY3, PTRH1, AGAP3, SH3GLB2, SPTBN2, CYB561D2, STRAP, PLK3, IQSEC1, FRMD8, TAF7, LMO4, NALF1, COPB1, RAPH1, KDM6B, COL4A2, NBL1, HSF2BP, TMEM39A, KRABD5, EIF1, ERC1, MANBA, FAM174B, PPFIBP1, PGM1, SND1, MAMDC2, NCLN, SFT2D1, ATP6V1D, PAPLN, ERP44, SLC1A5, CXCL8, POLR2K, SLC22A5, GTF2A2, NFE2L3, TSPAN10, NUCB2, TSR3, CPE, BAG3, XPO6, HBEGF, PICALM, ZNF699, INHBA, KPNA4, TMEM35B, ACTB, DUSP7, MAP1LC3A, DERA, RAC2, ANGPTL4, ADAM12, SVIL, MAP1S, BTBD6, PDE4DIP, RHOG, LTO1, MLLT3, ERO1A, CSNK1D, MBTPS1, EMC7, CHRNB1, COL4A1, TGM2, SEC61B, ZFHX2, UCP2, SHROOM3, CSTB, CDIPT, SLC1A1, BNIP3, GIT2, UQCRQ, GPSM1, STK17A, SNPH, TALDO1, AMPD2, HSF1, PFN1, POLR3D, GNPTAB, WNT7B, CLPTM1L, ACO1, EMB, RRP8, RING1, NRBP1, NHSL3, CHPF2, ATG101, SPATA20, AMIGO2, SMAGP, PLCL1, DOCK5, PRSS22, TGFBR2, SCT, TMEM120B, PCOLCE, DES, ACTR10, GFPT2, AK1, YPEL2, WWP1, ZSWIM6, LOX, PHLDA2, GALNT11, CYGB, HACD1, NPAS2, SIK3, NET1, HERC3, MARCHF4, APMAP, MIGA1, SLC22A4, UBC, NTN1, NXPH3, RPL27, TUBB2A, DEXI, MYL12A, EPHA4, CLMP, UBL3, TSC22D3, UAP1, MPRIP, TMEM117, HES2, RNF149, KCTD9, MAST3, RFX8, IMP4, BST2, KCTD21, CMIP, SSH2, PBXIP1, LOXL4, LRPAP1, TRAM2, FKBP9, PABPC1L, MAGT1, GLT8D2, DRAM2, DLX5, TPRG1L, MBOAT2, HTR1D, TEX2, GAPDH, SBDS, FBN1, SGMS1, NECTIN2, MAN1A1, SLC10A3, SLC7A11, ARPC1B, IQGAP1, TIMM8A, RASL12, DLGAP4, EHBP1L1, PPP2R5B, GSTM3, ZFC3H1, RAB3B, MFAP5, RASSF4, TMEM178A, TICAM1, TLCD2, PAWR, EIF6, NPLOC4, COL8A2, MOSPD1, EPG5, MYL9, TMED10, SPRN, TMEM200A, AP3S1, SH3TC1, CD81, LMOD1, MAN2A1, IGF2R, ZNF561, MAP3K10, DAB2, GDF5, CYP2U1, CDC37L1, PLD5, PLOD3, NPDC1, N4BP1, HSPB3, UBR3, MAPK11, ASCC3, COMMD1, B3GALT6, ALDH1B1, NIT2, LAMTOR5, CAVIN1, IVNS1ABP, BCAR3, YIF1A, SEC63, TNFAIP1, DPP9, SLFN5, SLC2A13, NDFIP2, ABHD5, SEC22B, KLF12, GOLGA5, WIPI1, SLC38A10, TP53I13, ARHGEF19, EHD1, HCN2, FLYWCH1, EHD3, PRADC1, NTM, UBE3C, DNAJB9, MED10, MSN, UGGT2, IBTK, PLEC, CNIH1, TAGLN, CLIC4, SELENOW, ICAM1, RGS16, LMAN1, CERCAM, DVL1, ACOT8, ZFP36, CNN3, MATN3, ELFN2, MAPRE3, SH3PXD2A, DKK3, BTBD10, DCUN1D3, CLDN1, HOXB5, PMM1, SNAI2, SPHK1, SLC49A3, TNFSF9, APRT, EDIL3, GNPNAT1, TPST1, TIMM9, CDR2, CNOT12, SLC30A5, HSPA12A, YBX3, POLRMT, SGK1, SDC4, PTP4A1, CENPT, RGS3, E2F4, SLC41A2, CALM2, CYP1B1, TIMP1, EMG1, TRNP1, LENG8, PPP1R12C, ITGA2, CST6, TRADD, TXNDC9, PUSL1, TUBA1C, MPZL1, EPHX4, PLCB4, SPTBN5, USP53, CHRNA1
